Paper: PMC8864095
Source: Rummagene, which extracts columns of genes from supplementary tables. Genes are given as human symbols even where the study used another organism, and not in the table's order.

Column: Table_1.xlsx-K4me2REH__FC_4_p_0_001_green-Gene_Name
Caption: were the most dynamic, and NALM6 showed very few significant changes (The file comprising **Supplementary Table 4**)  (ST4) Total reads and reads exceeding threshold. Table (ST2_CutNTag_differential) describes methylation patterns (me2 and me3) of histone 3 (H3) modifications at lysine 4 (K4). The first of each pair of tabs reports all signal from Cut&Tag analysis and the second tab lists differential expression between bryostatin-treated and control (non-treated) leukemia cells. The global tab contains the peak ID (column A), chromosome (column B), start and end sequence number (C,D), annotation (E), distance to transcription start site (TSS) (F), gene name (G), gene description and type (H,I). Signal for the cell lines, in triplicate, analyzed without bryostatin (J-L) with bryostatin (M-O), normalized signal by DESeq2 without bryostatin (P-R), normalized signal by DESeq2 with bryostatin (S-U); column V is not utilized, but gives signal intensity mean across all samples, column W, log2 fold-change (without bryostatin versus with bryostatin, and thus negative in value); column X, standard error of log2 fold-change; column Y, standard error of the log2 fold-change, Wald statistic; column Z, Wald test p-value; column AA, Benjamini-Hochberg adjusted p-value. All stats were calculated within the DSeq2 package. Thus, ST2 contains the following tabs: K4me2NALM6 K4me3NALM6_|FC|>4_P<0.001_green (fold change greater than 4, indicated p value) K4me3NALM6 K4me3NALM6_|FC|>4_P<0.005_green K4me2REH K4me2REH_|FC|>4_P<0.001_green K4me3REH K4me3REH_|FC|>4_P<0.005_green K4me2Raji K4me2Raji_|FC|>4_P<0.001_green K4me3Raji K4me3Raji_|FC|>4_P<0.005_green  Click here for additional data file
Genes (189): CUEDC1 HTR7 RARB MS4A14 ADORA2B GPRIN3 ENSA MYEOV KLF15 IL36R SIGLEC15 PSAT1 STK35 CHGB TGFBR1 ECE1 PXDC1 LIMS1 TINAG USP2 KRAS ITPRID2 SUN1 TRIB2 MYO18A PACSIN2 GJA3 ZBTB16 PICK1 TRIB1 SH3BGRL3 HSPG2 SGCE QTGAL SLC67A1 IWS1 S100A2 PRR16 CYTH4 NSMCE2 WIPF3 IFNGR1 PDP1 IBTK CELF1 CCL24 EMP1 POU2AF2 CDS1 MADD TSPAN17 GPR183 ZNF683 PEX6 FYN SH3GLB1 SMAD7 CDC42EP4 PLEKHF2 SLC35E4 IPCEF1 PTPRS ITGAX MAFB PDCD6IP FOXN3 MBP IER2 NAB1 PIK3R1 PSPC1 RPS19BP1 HAPSTR1 OSBPL10 ANKRD2 BCL6 RGS3 IRAG1 WHAMM ADO PDGFB SPDYE1 GOLIM4 PRSS23 SYT14 GNA12 FHL3 ACVR2A PRKAG2 C14orf132 SLC35H1 FBXO15 ASIC3 SIGLEC7 SPTSSB AHCYL1 AGO2 ERCC4 MCCC2 ZFP36L1 HOPX ACTN2 MYRF SVIL GML WNT16 SPSB1 TTC39A MYO1F TIMP4 FURIN STAC3 SACK1C ACTN4 GRB10 PPIF ZSCAN20 HDAC9 LRRC8C PPL CNTRL NUDCD3 EXOC1 ADARB1 ZNF507 MS4A7 PKM DCSTAMP SERPINE1 TNS3 RIN2 TRAF6 ITGB6 CUX1 IFNGR2 DAD1 PLB1 POMZP3 SHC3 ABCB9 PHLDA1 GDF15 ZNF251 TAGLN3 SMUG1 UBE2E1 KLHL14 AGO1 SREBF2 MYLIP R3HCC1 IL6R SNORC TBXAS1 PRAG1 MAP2K6 ZNF511 TNS1 MSGN1 CAPN2 MED13L EBF1 RGS1 OSBPL3 SORBS2 CD9 XIRP1 DUSP5 ANKRD33B TPSAB1 LHFPL2 ADORA2A BAHD1 FHOD1 KRT79 ALOX5AP MREG CFAP54 AVL9 GDF10 DYNC1I2 MACF1 SMG9 ABR ME3 TRIM7 YIPF6 NRP1 LMNA

Column: Table_1.xlsx-K4me3REH__FC_4_p_0_005_green-Gene_Name
Genes (19): NTRK1 TNFRSF18 FCGRT MS4A7 ITGB2 PLEK KCNJ16 RGS13 RNF223 RAPGEF1 SPRY4 HDAC9 COL5A1 NIBAN3 RGS1 LPIN1 ARID5B ZNF251 DOCK10

Column: Table_1.xlsx-K4me2Raji__FC_4_p_0_001_green-Gene_Name
Genes (117): SHC3 RIPK2 GOLGA4 ATP8B4 PGAM1 UCN3 ZNF706 GML MYEOV TAGLN3 CDK6 TNS3 EBF1 PSCA LSMEM1 PLEKHG1 TMEM72 FAH NRP2 IER2 GEM S100A5 DPYSL3 PROKR2 PTPN3 HS6ST1 VAMP3 LMNA HAPSTR1 TRAF6 PRKAG2 KCP STON2 MCCC2 SVIL SLC35F2 FAM241A INSIG1 BDH1 PPP2R5E IGFBP3 DUSP5 PRSS23 ADARB1 PLCL2 CSGALNACT2 LSAMP GLS ARHGAP6 AGR3 PTEN SUN1 GPNMB PYGB MAFB DNM3 LMO2 KIAA1755 PADI3 MSGN1 SLC24A2 SIRPG PLB1 ABR DENND1B GDNF FHOD1 BCAT1 TRPA1 SPTSSB MAD1L1 SMIM3 ZNF621 WNT16 BLTP3A QTGAL KRT79 ITGB6 ANKRD2 SIGLEC15 CD1C PKD1L1 ASIC3 ARSI PPL SYNDIG1 ITPRID2 TERB2 WIPF3 RPS19BP1 CYRIA PEX6 MAP4K5 DUSP4 MREG FBXO15 ZNF440 ANTXR2 OR2AT4 RARB C6orf62 TMEM106B TEP1 GRB10 PLXNC1 MYO18A NRP1 OSBPL3 PKM PDE4D CD9 CAPN2 WDR5B TRIB2 BCL10 CDS1 INHBA

Column: Table_1.xlsx-K4me3Raji__FC_4_p_0_005_green-Gene_Name
Genes (27): LSAMP PRR16 BIN2 ADORA2A C14orf39 PKM SPRY4 MYEOV LCP2 XAF1 WDR18 TES SMAGP SH3TC1 IFI6 OR2AT4 IFITM1 CACNA1E SORL1 OASL TLR1 FAM3C LMO2 RAPGEF1 GBP3 ABR ADGRG5
